Gene lists read by software from the paper's tables and supplementary files (Rummagene). Names were converted to human gene symbols, whatever the organism studied; row order is not kept.

Genes (5): AHR CYP1A1 NQO1 RPL32 SOD1
Column: pone.0301822.s006.docx-0-gene

Paper: PMC11008829
